Paper: PMC12098391 (part 1 of 2)
Gene lists read by software from the paper's tables and supplementary files (Rummagene). Names were converted to human gene symbols, whatever the organism studied; row order is not kept.

Column: Data_Sheet_2.xlsx-ALL-metabgenes-Gene
Genes (1665): MTM1, DHRS11, SCLY, RIMKLA, GLS, GPX2, PDE7A, ADCY6, MOGAT3, GYG1, ALPG, ALDH2, FTCD, PTDSS1, HSD3B2, ATP6V0B, DGKZ, DOT1L, HAGH, HMGCR, ATP5PD, PRDM16, PIGS, PIGF, CHST2, BLVRB, ACAT2, ATP6V0A1, UAP1, AGL, SETDB2, PLCD3, ALDH3A2, MAN2B1, SETDB1, PLA1A, HEXB, PRDM9, PPAT, UST, AOC2, ENO2, FUT8, ACYP1, BCAT2, PRODH2, CDO1, ALG9, ATP6V1B2, MAN1A2, EXT2, MOCS2, NDUFS1, ACSS2, CHST11, IDS, AHCYL2, ITPK1, ABHD14A, ATP6AP1, PDHA1, UQCR11, PIGA, AMY1B, NADK2, RDH10, NQO1, PDE7B, SETD7, NEU2, ATP5MC1, GLO1, CYCS, CP, LPCAT4, GOT1, SOAT1, THEM4, PPCS, B3GALT6, MAOB, CARNMT1, DHDH, IPPK, ALG13, DPM2, ALDH6A1, RPE65, EHMT1, COQ7, MCAT, PIGL, UBE2V1, CHIA, TXNRD2, LALBA, GALNT17, FAH, NPR1, ACOT4, GPI, PDE3A, AADAT, DTYMK, ACSF3, PLA2G4F, MTMR14, CSAD, AGPAT2, PAFAH1B3, EZH2, IMPA1, TPH1, DHDDS, HSD17B12, POGLUT1, FXN, ASPA, COX6A1, G6PC3, ADSS2, NDUFA10, SHMT1, PIGC, DSEL, CSGALNACT2, ACSBG1, NAT2, TYRP1, LPCAT1, NME4, PYCR2, ALG14, TMEM258, PIGZ, MGAT4B, PIP4K2C, ATP6V1E1, MTHFD1, ENOPH1, MGAM, SRR, GANC, UGT1A8, GALM, ACP2, MTMR6, PTGR2, MANBA, UQCRFS1, CPT1B, CBS, B4GALT4, CS, SGSH, GAPDH, AGPAT5, GPD2, HACD2, PLA2G4A, PIGT, ENPP1, ECI1, SHMT2, NUS1, PRODH, GLDC, NDUFA7, ACSL4, CYP2A7, HS3ST3B1, AMDHD2, PLCZ1, GSTM1, GLUD2, MFNG, DAD1, GCAT, DHCR24, AMPD1, TUSC3, PCK2, UROC1, SMPD4, ATP5F1D, UROS, PIGP, PLA2G5, GMPPB, GCNT3, COQ5, SELENBP1, DLST, ACSM4, COLGALT2, GBA2, ALDOC, KMT2C, ASAH2, ALDH8A1, ENTPD4, COLGALT1, ACP1, ACSM3, GBA3, TDO2, DGKA, PSAT1, ALDH1A2, MAT2B, CERS6, ACAD8, ADA2, SULT2A1, B3GLCT, GSTT2, PPA2, ECI2, GSTP1, B3GNT2, FASN, COX4I2, ACSM6, ETHE1, PKLR, PGK2, GPT2, ACOT7, NPR2, GDPD1, UGT2B11, HYAL4, UQCR10, PTGR3, CMPK2, GYS2, PDE4C, PRDM6, B4GALT5, NDUFV1, MRI1, PIP5K1C, ADO, BHMT, GPAT3, ATP5MG, CYP27B1, CYP4F3, B3GNT5, NDUFV3, IMPDH1, ALOX5, MAN1B1, PGM3, UPP1, ACADM, RETSAT, NDUFA13, DSE, ENPP6, MT-CO1, CHST13, PNPLA6, LPCAT3, DOLPP1, PDE4A, GPX3, PKM, ATP6V0D1, MDH2, SETMAR, PIK3C2A, KYAT1, CKMT1A, B3GAT3, IDH2, FBP1, GXYLT1, ACO2, PPCDC, CHSY3, SIRT2, GNS, PTGS1, PLPP3, CYP26A1, ACSS1, CYP2C18, POFUT1, PGD, LIPT2, BDH1, NEU3, URAD, MAGT1, ALOX15, CYP2J2, LDHB, GALNT6, MOCOS, ALDH1L2, ALAD, ECHS1, ASPNAT, FBP2, MTHFD2L, HKDC1, LIAS, APIP, ATP5F1E, FUCA2, GALNT8, MT-CO3, CHURC1, COX7C, MTFMT, B3GAT1, HEXA, HYKK, PTGS2, OGDHL, TPH2, HEPHL1, GMPPA, GLS2, CBR3, GCNT2, SEPHS1, DGKK, MBOAT2, ALG3, NDUFA6, ALDH1A1, NOS2, PDE10A, NDUFC2, SRD5A3, TMEM86B, CYP2U1, ALDH18A1, LCAT, HADHA, ENO3, ALDH5A1, COX8C, GLUD1, PTGIS, GSTZ1, COQ6, CYP8B1, HYAL3, PGK1, DGUOK, SDHC, LYPLA2, HMBS, ACYP2, B3GALT1, PLD2, RDH12, NMNAT2, NDUFAB1, INPP5B, NT5C1B, AGPS, AK8, NMRK1, SDS, PIP5K1A, LIPC, HMGCLL1, ACER2, SULT2B1, ATP6V1B1, HSD11B1L, VKORC1, DPAGT1, PIKFYVE, HEXD, PYCR1, NADK, SUCLG1, PIK3C2B, ATP6V0E1, GCNT1, SMPD2, ADH1A, PISD, PHYKPL, AKR1C2, DPYS, PFKP, MTR, PGM1, PLAAT3, PRDX6, ENTPD6, NT5C3B, ALAS1, PLD4, PLA2G4E, UGDH, CKB, TKFC, MOCS1, GAPDHS, NME2, DGKD, MAN2C1, PAFAH2, SCP2, HSD17B4, CYP11B1, STT3A, NAGS, KYNU, PRPS1L1, AKR1C1, BTD, INPP5K, GALK2, NANS, GALC, INPP5D, AKR1B15, PNMT, FAHD1, GCH1, HMOX1, PCCB, GMPR2, OGDH, PRPS1, PLCG2, HS6ST1, NNMT, SRM, SDR16C5, CHST9, FADS2, MT-ATP8, PRDM2, HIBADH, PDE6C, PDE4B, ATP6V0E2, HS2ST1, ST3GAL6, ALDOA, MTHFS, DHFR, ATP5PO, MECOM, UGT8, GALNT2, NDST1, LRAT, CKM, PDE1B, L3HYPDH, POMGNT2, UPP2, PDHB, LTA4H, SI, ST6GALNAC1, ADH4, ALDH1L1, RCE1, TMLHE, PYGM, GPX4, NUDT12, SOAT2, COX11, MT-ND2, MT-ND4L, NUDT5, PIGG, GPD1, GPD1L, ATP6V1G3, AK5, FUT6, MGAT4A, CH25H, TST, HS3ST5, GNPDA1, PLPP5, ASRGL1, PYGB, DEGS2, PFKFB2, CAMKMT, INPPL1, AHCY, CYP1A1, UGT1A3, OGT, CERS3, POC1B, TAT, CES1, IMPDH2, AMD1, MBOAT1, PEMT, CHDH, SPTLC2, PIGH, DDC, SLC33A1, BCAT1, CHST8, PSTK, PIGK, COX5B, GAD2, PLCH1, NDUFB11, COX7A2L, BBOX1, BCO1, CHST3, PNPO, ELOVL6, SMPD1, PNPLA3, ENO4, ARG2, CRYL1, SGMS2, PYGL, RPEL1, AMPD2, ACSL1, ACOX2, ALAS2, PDE8A, PIK3CB, ENTPD5, MPST, PLAAT2, COX15, GALNT10, PIGU, AMT, PCYT2, PC, CYP26B1, ELOVL1, ALOX12, ALG6, LANCL1, PTGES2, CYB5R4, RDH16, AMY2A, STT3B, PIP4K2B, ASPDH, PDE2A, UGT2B7, PIK3CG, ACSM1, ALDH3A1, OPLAH, DDO, TCIRG1, TPMT, GUCY1A1, CTH, ACOT8, CHPT1, ST6GALNAC3, MVD, ACSM5, GGT5, PFKL, TKTL1, PLCB3, RGN, MPO, HPSE2, ATP6V1G1, MGAT5, LDHAL6B, ELOVL7, ACAA1, PFKFB1, ENPP4, SPR, B3GNT6, SORD, PLPP2, IL4I1, CYP3A5, GSTM5, ALDH1A3, MOGS, CHAC1, ME1, CYP2C19, NOS3, ATP5F1C, PAFAH1B1, LPCAT2, ACADL, ADPGK, CHPF, ATP5MC2, CHAC2, PDE3B, NT5C3A, LIPG, AMACR, ENGASE, GCK, ATP6V0A2, MAN1C1, ST6GALNAC2, QDPR, PIGX, ACP5, GALNT13, LPL, MTMR2, AK6, PLCG1, GALNT15, EPHX2, LACC1, CERS1, MGST3, AOC3, ELOVL2, AKR7L, GCNT4, PIGW, GFPT1, CA2, CNDP1, PLD1, ALDOB, GPHN, ST6GALNAC5, UGT1A10, PDSS1, PCBD1, EARS2, FNTA, PLCD1, FDPS, MAOA, OXCT1, GGT1, BCKDHA, GYG2, L2HGDH, A3GALT2, ST3GAL3, PGP, NME1, DHODH, SEPHS2, PGAM2, PFKM, ATP5PB, GSTO2, IDH3B, GRHPR, GDA, SGPL1, UGCG, COX6B1, PI4K2B, NAT8, CYP2A13, MTHFD2, CYP7B1, B4GALNT4, ACO1, GALNTL6, NDUFV2, GALNT7, HPRT1, ITPA, ALG5, ACSS3, PGAM1, PLPP4, MCCC1, ABHD16A, ASH1L, ATP6V1H, GDPD3, CD38, XYLT1, PLD3, PTGR1, ADSL, RRM2, INPP4B, NT5M, B3GNT7, ABO, GCLC, ACSM2A, PDE6H, UQCRC2, NSD3, P4HA3, HACD4, ATP5F1B, NDUFS4, GPX5, KCTD14, ALG1, ASMT, H6PD, PDE6A, AANAT, LRTOMT, PLOD3, XXYLT1, PLOD2, GPLD1, MT-ND1, HK3, PIP4K2A, MAN2A1, ACSBG2, SPTLC1, UXS1, GPAA1, ENPP3, OXCT2, NDST2, PNLIPRP2, SMYD3, UGT1A6, GGCT, ADH1C, PLOD1, ASMTL, DGAT2, LIPF, FUT3, MMUT, HSD3B7, MAT2A, HS6ST3, MPPE1, PNPLA7, EZH1, PI4KA, CA5A, MGAT5B, GANAB, LDHAL6A, HMGCL, CYP17A1, PNP, TXNDC12, DNMT1, CYP19A1, PMM2, AGMAT, PSAP, MOGAT1, NDUFA9, ANPEP, GYS1, BPNT1, CYC1, NDUFA8, EHHADH, PTGDS, NDUFA3, ENTPD2, GALNT3, AK9, HCCS, MARS2, ENTPD1, PPT1, PLCB4, CYP11B2, NANP, HDDC3, ATP5ME, SDHA, SMOX, SEPSECS, NSD1, CSGALNACT1, COXFA4, CHSY1, PDE6G, ME2, ADCY7, CMPK1, AKR1A1, INPP1, HAO2, ST6GAL2, CYB5R2, GALNT9, ST8SIA1, NOS1, LDHD, B4GALT1, GXYLT2, DGKE, CHST4, NDUFS3, TAFAZZIN, SMS, NTPCR, ACMSD, AWAT2, HAAO, GAD1, B3GALNT2, RPN2, CYP2R1, PNLIP, ADCY9, ACACB, CYB5R3, MGST1, CA4, TECR, GSTA1, HSD17B10, MGLL, ST6GALNAC4, MAN2A2, UQCRB, PDE4D, TK2, PIP5K1B, CDS1, NAGK, MTMR7, UGT2A2, B3GAT2, CYP21A2, ETNK1, AOC1, BAAT, NDUFS5, UGT2B17, CYP4F2, COX5A, SLC27A5, HSD11B1, COX6A2, ACAA2, HYAL2, VNN2, HK2, TKTL2, RDH13, FGGY, HS3ST2, COASY, KMT5A, NDUFB2, AMPD3, CYP7A1, CTPS2, PI4K2A, C1GALT1C1L, ITPKA, BST1, GADL1, A4GALT, PDE6B, GALNT12, MARS1, PYCR3, NMNAT1, B4GALNT2, EXT1, GGPS1, COX7A1, NDST3, PDE1C, GSTM4, COX4I1, GFUS, GSTO1, CDS2, B4GALT2, GPAT2, GUCY2D, OLAH, ALPL, ALPI, IDO1, NAPRT, NAT1, ACOT12, MGAT1, B4GALT6, ACAT1, INPP5A, PTGES3, ACOX1, ALG2, NME7, DHFR2, FUT9, ATP5MF, TIGAR, ETNK2, UPB1, ENPP7, CHAT, TM7SF2, HTD2, IDI2, CYP51A1, MIF, CA6, LCLAT1, NMRK2, LAP3, MMAB, VNN1, TXNRD3, GGH, NFS1, FUT4, CYP46A1, ALOX15B, PCYT1B, PLA2G2F, KHK, ATP6V1C1, COX10, ATP5F1A, KMT2D, CYP2B6, IDI1, SYNJ1, ALG8, CYP26C1, SAT2, ADH1B, ACOT1, HS3ST3A1, HSD17B8, COX7B2, IDO2, CHPF2, CHKB, ADCY5, FKTN, ACADSB, RXYLT1, QPRT, UGT1A1, RDH5, ABAT, PLA2G2C, PANK2, GPX7, ALPP, EHMT2, MAT1A, ACER3, PTS, ISYNA1, ATP4A, CA1, ATP6V0C, IDH3A, DMGDH, MT-ND4, ATP5PF, ELOVL4, DERA, NT5C, ATP12A, SUOX, ACSL5, FMO5, HADH, IVD, GCLM, SETD1B, OXSM, RIMKLB, CMAS, EOGT, NT5DC4, HMGCS1, GUK1, COQ3, COX6B2, ADPRM, AGPAT4, PLA2G1B, GLB1, NDUFC1, HSD11B2, COMT, CNDP2, BCKDHB, SDHD, ALG12, EPHX1, GMPR, CA8, CYP4F8, AOX1, MBOAT7, ALG11, ZMPSTE24, FMO1, HS6ST2, PGAP1, UQCRH, TPO, CKMT1B, SULT1E1, GALNT16, DPM3, HSD17B11, HPGD, ITPKC, AK4, GAA, GALNT5, MSMO1, DCTPP1, ACSL3, AASDHPPT, PLA2G3, AKR1C4, FPGS, GALNT4, CHST12, FHIT, ACER1, PRPS2, ATP4B, GUCY2C, MT-CO2, B4GALNT3, PI4KB, CBR1, GSTK1, NT5E, ST3GAL4, CPT1C, NDUFA5, CTPS1, ECHDC1, INPP5E, GMDS, RENBP, UCKL1, SIRT6, CERS5, AGK, GUCY1B1, ACADS, DHTKD1, PRDM7, FUT1, PGM2L1, CPOX, G6PC2, CYP11A1, LBR, PDXK, BPGM, SMYD1, ITPKB, FPGT, PDHA2, LHPP, PIK3C2G, TREH, HMGCS2, MT-ND5, CDIPT, CA5B, KMT2A, GGT7, GPAM, G6PD, SPHK2, GALNS, GSTA5, FH, CRPPA, SRD5A2, GLA, SETD1A, SIRT1, DBT, PLA2G2A, NDUFB9, PAPSS2, ADH6, CHKA, CEPT1, CHST15, UGT1A9, CA7, MINPP1, CKMT2, ENOSF1, HSD17B3, ADCY1, SUV39H2, SAT1, PSAPL1, SQLE, ST3GAL1, MGAT4D, IDNK, SUCLA2, PDE5A, PTGES, KMT5C, SPAM1, UGT1A5, PLA2G7, B3GNT4, INMT, CHST7, PIGN, NME6, NDUFS8, HYI, CA9, DCXR, GGT6, PTDSS2, PCCA, AZIN2, GSR, ACOT2, MVK, DHRS4L2, POFUT2, GK, MCCC2, NIT2, PAH, PPOX, HSD17B6, THTPA, PMM1, LIPA, MDH1, AASS, PIGM, GK2, ACHE, PNPLA2, PCK1, AGPAT1, DHCR7, APRT, NDUFB3, NUDT9, AMY2B, SIRT5, DPM1, ACSM2B, HLCS, AK3, ALOXE3, PLA2G15, NDUFA2, PLA2G2D, PGS1, FNTB, CYP2E1, BLVRA, PIK3CA, NUDT2, POMT2, C1GALT1, GAL3ST1, GALNT11, P4HA2, LFNG, ALDH1B1, NEU4, NDST4, CHST14, ALDH3B2, KMT2E, ATP6V1D, ME3, HIBCH, CPT1A, AK7, UGT2A3, OSTC, RDH8, RFK, NDUFB7, AKR1B10, CERS4, INPP5J, AKR1C3, DGAT1, UGT2B10, IDH3G, UGT2B4, PIGY, GSTM2, GUSB, AGPAT3, NDUFA11, PANK3, MGAT3, NUDT13, BPNT2, HK1, INPP4A, COXFA4L2, PGM2, PLCB1, AHCYL1, MGAT4C, GPX1, LDHC, COX8A, LTC4S, DHRS3, ADCY8, AKR7A3, TBXAS1, MTMR1, GCSH, PDE11A, PAICS, MTHFR, DGKG, GLYCTK, HOGA1, GALK1, CA14, ADH5, TPI1, ST8SIA5, LSS, NDUFB8, RDH14, ARSA, ACOX3, CAD, AFMID, PEDS1, LDHA, GBGT1, CAT, CYP3A4, UGP2, GNMT, DDOST, ACY1, ADA, NDUFB1, B4GAT1, CYP1B1, EXTL3, GNPDA2, MTAP, NT5C2, B3GALT2, MAN2B2, GALNT14, UGT1A7, GFPT2, NAGLU, DGKH, ATP6V1A, KDSR, PFKFB3, IDH1, B4GALNT1, NSD2, PLA2G6, PLA2G4C, PDE8B, NPL, MLYCD, HYAL1, PGAM4, MGAT2, KMT2B, OAT, DBH, ARG1, ATP6V1C2, ALG10, PSPH, GUCY1A2, ATP5MC3, DCK, SRD5A1, ACSL6, CYP2C8, SUV39H1, FIG4, SACM1L, FMO2, CYP24A1, GAMT, P4HA1, SIRT3, XDH, PFKFB4, GSS, PLB1, DNMT3B, UQCRQ, KMO, ASNS, PLA2G12B, NNT, PTEN, ACLY, CYP27A1, TPK1, UMPS, TH, CA12, GBE1, ST3GAL2, DGLUCY, DCTD, ADI1, COX7B, MGAM2, PIP5KL1, B3GALT4, PHOSPHO1, KMT5B, NADSYN1, CHIT1, MAN1A1, HACD3, NDUFA12, CYP27C1, COX17, CYP2S1, HAL, CYB5R1, HACD1, SIRT7, ST6GALNAC6, NDUFS6, IDUA, HPGDS, DLAT, FUT7, NMNAT3, PIGQ, SGMS1, PCBD2, ATIC, HPSE, HADHB, POMK, HSD17B1, GPX8, CYB5R5, PDXP, PDE1A, DHRS4, CPT2, IMPA2, AUH, GALNTL5, GART, COQ2, VKORC1L1, TYR, CES2, SPHK1, FUT2, AK2, PHGDH, GMPS, NDUFB6, FKRP, ADSS1, DPYD, HNMT, ALDH3B1, GPAT4, NT5C1A, GLUL, PLA2G4B, ADH7, CYP2A6, LIPT1, MOGAT2, CYP2W1, GALNT18, GSTM3, DNMT3A, ODC1, PLCB2, GALT, ATP6V0D2, HSD17B2, LPIN3, G6PC1, FECH, CBR4, ALOX12B, CYP2F1, ASL, PMVK, XYLB, CPS1, MTMR4, ARSB, UROD, RRM1, COX6C, EXTL2, CARNS1, ELOVL5, EXTL1, GSTA2, ALDH9A1, UQCRHL, DGKQ, EBP, HSD3B1, DCT, ADCY2, PIK3CD, THEM5, RPIA, DHRS9, PLA2G2E, SMYD2, PNLIPRP3, HDDC2, SMPD3, DAO, AGXT2, ICMT, SPTLC3, PPA1, LCT, PAPSS1, PNLIPRP1, MECR, ASAH1, NDUFA1, B3GNT3, DGKI, PFAS, FLAD1, ATP6V0A4, KL, AACS, MCEE, AMY1C, TXNRD1, MTMR3, CA3, B3GALNT1, GNPAT, FDFT1, KYAT3, CHST6, SETD2, PLCH2, RRM2B, HEPH, ETNPPL, DLD, PCYT1A, PNPLA4, ENTPD3, CEL, CYP2D7, SC5D, AMDHD1, GALE, GSTA4, COX7A2, SDHB, BHMT2, FUT5, UGT2B28, ALG10B, GATM, PIK3C3, SGPP2, GNPNAT1, RBKS, B4GALT3, DGKB, MGST2, ELOVL3, NDUFB10, EPRS1, PLA2G12A, SGPP1, CANT1, LARGE2, UGT2A1, CYP3A7, PCYOX1, GCDH, FMO4, HGSNAT, C1GALT1C1, ST3GAL5, HSD17B7, ATP6V1F, ENO1, HPD, GALNT1, TYMS, NAMPT, CERK, FMO3, FOLH1, ALDH7A1, ACACA, CYP2C9, LYPLA1, GLCE, XYLT2, GBA1, JMJD7, PIGB, MT-CYB, HDC, ATP6V1E2, PGLS, TKT, GPCPD1, SIRT4, TK1, NME3, NDUFB4, PIGV, PLA2G4D, AGA, ADK, ST6GAL1, GUCY2F, NEU1, PLCE1, UGT1A4, UGT2B15, SDSL, PDSS2, UCK1, LPGAT1, SARDH, ASS1, ALDH4A1, ADCY3, PHOSPHO2, CA13, CHST10, FCSK, CYP1A2, B3GALT5, MT-ATP6, GSTA3, ATP6V1G2, AKR1D1, POMGNT1, AKR1B1, ADCY10, FUCA1, PIPOX, SUCLG2, UQCRC1, HAO1, MPI, CYP39A1, SQOR, PAFAH1B2, DUT, HS3ST1, CRLS1, AGXT, INPP5F, CDA, MTHFD1L, GPX6, PLA2G10, AKR7A2, GNE, GGCX, HMOX2, SELENOI, ENTPD8, ENPP2, CHST1, LPIN1, NUDT16, TYMP, GSTT1, GOT2, CERS2, RPN1, PLCD4, ACADVL, MT-ND6, GOT1L1, PIGO, OTC, UCK2, PRUNE1, NDUFB5, PLPP1, DEGS1, LPIN2, B4GALT7, MIOX, AMY1A, NAGA, ALLC, NDUFS7, LARGE1, POMT1, MT-ND3, PANK1, RFNG, OCRL, DOLK, SYNJ2, RPE, UAP1L1, PPT2, CYP2D6, PRXL2B, ADCY4, MTMR8, GPT, IPMK, TALDO1, HGD, RDH11, NSDHL, AK1, GSTT2B, STS, NDUFS2, PDE6D, PDE9A

Column: Data_Sheet_3.xlsx-Supplementary_file_3-Genes
Genes (1402): HELLS, LMAN1, ALCAM, SLC9D1, CPOX, DDX17, UHRF2, TFRC, TYMS, COL3A1, IER5, BAZ1A, HBM, SNRNP200, DNER, SIVA1, COL2A1, SNRPE, CBX3, PTPRJ, ITM2A, COL11A2, SERPINI1, PDE4DIP, DAB2, UBE2B, ATF7IP2, MYOC, CKS2, SNAI1, CDKN1A, SOCS3, S100A9, NOS2, MMP1, CENPF, USP1, ALAS2, TALDO1, PTPRA, GLRX5, RBM38, CCT4, YIF1A, HMGB1, PRELID1, DDIT3, ATP13A3, S100A8, TPP1, WDR43, VCAN, PDPN, GNA13, PPP1R15A, KDM7A, SKAP2, TACC3, NUDT1, SPC25, SSR4, FOSB, CYCS, CDCA4, FEM1B, EREG, CREB1, IBSP, BACH1, TACC1, PHKB, CENPA, TRA2B, RETREG1, ARPC2, PPP3CA, ECRG4, EGR1, PCOLCE2, UBB, EIF4EBP1, RGCC, GPSM3, PGP, HSPA1B, ASPN, TBCB, EPB41, DNAJA4, MSMO1, MAD2L1, ZEB2, ARL4D, PFDN5, CEBPD, MAZ, DENND4A, FLNA, FN1, STT3B, NUF2, PPIB, PBK, LRR1, PHF19, DCK, CCNA2, RCN3, NDE1, MT-ND6, IL6ST, ARID4B, DLGAP5, CKAP2L, ANPEP, SLC5A3, EIF1, PPP1R10, KIF20B, HSPA9, HJURP, IRF2BP2, SH3BGRL, CKB, PRPF38B, RPL37, PPIF, NSMAF, CBL, RRBP1, COL6A2, TM4SF1, UQCRB, CDK14, MT1G, GALNT2, SPON2, SF3B1, CCDC88A, C1orf56, GOLM1, ESCO2, CD109, OST4, KIF14, RPL26, SAMSN1, RHOC, HP1BP3, PSMC3IP, NT5E, ZFP36L1, HBEGF, ID3, EMP1, PEG10, LOX, IL1B, NFE2L1, UBL3, IVNS1ABP, EIF3I, CHST3, TUBB, TMSB4X, IGFBP7, BHLHE41, ATF3, UBC, CD46, MT-ND4, CREBBP, CD47, RPL24, SPARC, LYN, ZFP36L2, WEE1, SOD1, PTGR1, H2AJ, MGST3, TRPV4, NSD2, DUSP4, DCXR, CD99, PTTG1, KIF2C, COPE, RAB31, RACGAP1, TET2, OSER1, RGS2, EMILIN2, RPS28, EZH2, RPL14, HCST, NPM1, PSIP1, PKM, LRP1, GABARAPL1, BID, CRYAB, EIF4A2, C12orf57, MRPL36, RPL19, RHOD, CHCHD10, AMTN, FGF1, FST, SRSF2, LPXN, ANXA5, CSF1, TMEM59, NDUFA1, SKIL, RPS14, ERP44, PCSK1N, PTGES3, ADM, PNRC2, HNRNPH3, UROD, FXYD1, DSC2, BDH2, GRN, PRDX1, CCT5, ITM2C, HERPUD1, HIF1A, SERPINH1, CCNL1, PLAAT3, NCAPG, MCM7, WSB1, KIF23, MXD3, RRM1, DUT, HSP90AB1, PTX3, STX3, MRTO4, VPS13C, EIF5, CST3, SQLE, NHP2, GNA12, BEX2, KIF9, NCAPD3, CRIP2, LRIF1, FRZB, TCIRG1, COL5A1, LY6E, TSPAN4, AKAP12, ACSL1, DTL, QSOX1, C1QBP, DOCK8, LCOR, SSR2, PNP, MT-ND3, NHERF2, BRCA1, COX17, MT2A, TAC1, IER2, RBM25, SLC25A37, STIP1, OSBPL8, CRLF1, RNF38, FOXN3, ARL6IP6, CFL1, CYP51A1, CD55, HMMR, TRPS1, SQSTM1, PDE7A, FTH1, PNN, ZMYM5, DUSP2, YPEL5, ACAN, RPL23A, RPS4X, SOAT1, RAP1B, CDKN2C, HLA-DRB1, PA2G4, RPL18, SERPINA1, RB1, CPEB4, ADIRF, IER3, H1-3, SH3KBP1, NOP16, SLC7A2, RPS27A, AOC2, RPN1, CCT2, PBRM1, VEGFA, H1-10, GLRX, TLR4, RPL39L, SNRPD1, IGFBP3, CXCL8, ICAM1, DNAJB4, PABPC1, TSPYL2, B4GALT1, TOMM40, AURKA, MEF2C, SNORC, MAFB, HEXIM1, SLC7A11, PKN1, HSPA8, CTH, RRM2, PAPPA, FCER1G, CDKN1C, EGLN3, MSI2, STK17B, TNFRSF11B, HSPH1, VEGFB, OSTC, S100A1, RESF1, FAP, CALR, RBP4, NACA, SAMD9, CENPK, MYL6, GABARAPL2, TCP1, LIG1, TMSB10, KRT18, FDPS, SMG1, PEA15, MCL1, CTSL, GTF2B, BUB3, HIGD2A, TSC22D2, SCRG1, ASF1A, MATN3, COL5A2, CUTA, EPB41L3, FKBP8, OMD, SLC44A1, ZNRF2, CCL4, PSME1, ABI3BP, JOSD1, PRC1, TSC22D1, CREG1, TYROBP, TANK, UBE2T, DNAJB9, FYN, ITGA5, ATP5F1E, EVI2A, SOX4, FTL, MXI1, ASAH1, APOD, LYRM4, SEC61A1, NEBL, CKLF, RPL6, ASPM, POLR2L, FURIN, SNX3, SNRPG, GAPDH, REX1BD, FKBP5, CRELD2, RER1, CIP2A, SRPX2, RPL12, RASSF8, C19orf53, THBD, CD63, GK, ZFYVE16, DNAJB6, SERPINA11, RPS11, LDHA, NRIP3, RND3, ADAMTS5, CD83, BLOC1S1, SEMA3A, FAT1, RPL11, LAMB3, SMC4, SMC3, NFE2L2, CCNB1IP1, CITED2, ARL1, KLF4, MGST1, IFITM2, NAMPT, SELENOW, CDKN1B, KDELR2, CILP2, CDCA2, S100A13, GNPDA1, FAM162A, FAM107B, CLMP, EP300, HNRNPA2B1, SERPINA5, CALM2, TUBB4B, VKORC1, RGS3, CENPC, ARHGAP11A, MINPP1, LMNB1, RNASEH2B, RBM39, ABRACL, LYZ, REEP5, LSP1, SLC16A10, CDA, CBR3, RIOK3, RCN1, RPL37A, KLF13, JMJD6, NARF, COMP, RHOF, GSTP1, GMFG, TCEAL2, TIMP4, BNIP3L, NR4A2, KIF22, CANX, NIFK, CCL3, CDON, CKAP2, CSPG4, WTAP, TKT, PHLDA1, DDX21, TM9SF3, SLC39A7, PTPRM, GLG1, PTMA, PIP4K2A, NUP50, HSPA2, HLA-DQA1, PPP2R2A, CREBRF, ATP6V0E1, NBL1, RPS16, ACKR3, E2F3, PGD, HLA-B, TM9SF2, SDC4, LAYN, DDX24, ARHGDIB, SGO2, MPHOSPH9, TUBA1B, GLTP, HNRNPC, SRSF7, RBL1, MT-ATP8, YPEL3, USP9X, CTSS, DEPDC1, CD14, KLF6, HSP90B1, H4C3, TRIM25, HLTF, TMED9, GRAMD1A, SBDS, ATAD5, SERPINE1, PDCD5, PTGES, BRIX1, CXCL1, DIAPH3, AP2S1, DBF4, IFITM1, HSPD1, CHORDC1, CLK1, DHFR, MXRA8, RBBP7, CYBA, TNFAIP3, AHSA1, AKIRIN2, HSPA5, TMEM123, FAM111A, FOSL1, RPLP1, CDK1, UGP2, FMOD, MFGE8, MOB1B, ATP6V0B, CNMD, MBOAT7, TGM2, HSPA6, SMCHD1, FOS, HMGCR, COL6A3, GEM, ARRB2, AKR1C1, CEMIP, CENPE, SUZ12, KDELR1, CYB5R4, ATP6V1H, EID1, SLC25A39, ITPR3, TNFAIP6, FIBIN, HBA1, TNRC6B, MYO10, NFATC2IP, B3GNT7, ENPP4, TSPO, BAALC, CFD, LMNA, TPM1, OS9, ZNF593, RPL22, CDT1, SLC75A1, GSTO1, CYP1B1, MSMP, H2AX, HECA, S100A3, TUBA1C, FOXP1, ZFP36, BMP2, MT-ND5, SYNJ2, E2F7, GOT1, FAM43A, N4BP2L2, CD68, IL11, NRN1, ANKRD37, CD9, RAD23A, YWHAZ, NINJ1, ABHD2, ACTR2, PRRX1, YEATS4, ATF7IP, DNAJB1, RPS25, TPM3, IFITM3, TRIB3, CSTB, SMIM14, VASN, FAU, CDKN2D, DDX5, TMEM255B, ARID5B, RRS1, EVA1B, THBS1, CDCA8, MARCKSL1, DNM2, CHAD, MT-ND1, PTBP3, TXN, HLA-A, HMGB2, IL7R, NUFIP2, JADE1, IFRD1, DCN, STMN1, MT1H, KIF11, AKR1C2, KNL1, DDX3Y, S100A2, GAS6, EXT2, UCP2, CEBPB, CD74, MT-CYB, PERP, MPP1, GHITM, BMP2K, FCGRT, UBE2S, MELTF, BRI3, ZRANB2, ARC, HYOU1, HMGA1, SLBP, AHR, DTYMK, TWF2, BIRC3, FGF2, COX8A, RABAC1, CENPU, IL32, NRP2, TPT1, RAD21, ODC1, ARPC5, PITHD1, LBR, PNO1, PRELP, RPS29, SCARA3, FNBP1, SYNE2, TRIM33, FAM3C, EIF4A1, SERPINB9, EMILIN1, SOX6, SMOC2, SLC12A6, TXNRD1, FERMT3, HSPE1, MGME1, RPS27L, KCNMA1, HBA2, VIT, NUP62, RAB32, COLGALT2, RRAD, IDH2, CCN6, CHAC1, GPRC5C, NME3, KDM5A, MPLKIP, TUBA1A, ZFAND2B, REXO2, JARID2, ARF6, MT-CO1, TSLP, SSPN, BARD1, GPBP1, GCLM, DDX18, EMP2, PDIA4, COL6A1, CDO1, RAP2B, C12orf75, NDRG2, CCDC80, DYNC1H1, FSTL1, TMEM167A, MYDGF, MMP13, COL12A1, SLU7, PMF1, SRSF11, GOLIM4, COCH, SRSF5, PILRA, RSRP1, PNISR, GSN, GTSE1, P3H2, MIA, RPL34, MKI67, RABL6, MLEC, CORO1A, GTPBP4, GTF3C6, MT-ND2, SFPQ, TNC, H1-2, RPL4, SPPL2A, DLX5, TYMP, BST2, TRAK2, COL11A1, SLC29A1, VAMP8, EZR, TNFAIP2, ANKRD9, TMEM106C, LRRFIP1, GNG11, G0S2, MRC2, PDLIM4, NRP1, LUC7L3, KHDRBS1, OLR1, ISG20, TXNIP, NNMT, APLP2, CHD2, BNIP3, MT-ND4L, BLVRB, TIMM10, BGN, MT-CO2, HSPG2, GPX3, HSBP1, CIRBP, PIK3CB, ECT2, CKS1B, RBM3, PHLDA2, ARAP1, RHEB, KCTD12, COL9A3, MIS18BP1, INHBA, RPL13, SLC16A3, CFH, NCF1, PRNP, BCAT1, H2AZ2, CCDC34, MT1M, BIRC5, MMP3, GJA1, TRIM24, CNPY3, RB1CC1, PPDPF, RPS4Y1, BAX, HBD, SPINT2, ACSL3, SERBP1, PHF20L1, RPL30, DAZAP2, YTHDC1, HSPB8, RSRC2, SWI5, TROAP, KRT8, HMBS, CD81, CRIP1, BTG3, NIBAN2, ITM2B, SUN2, PCLAF, CACYBP, CHMP1B, CELF1, RPL41, CXCL2, CILP, NAA38, PPP1R3C, SLC22A1, DEFB1, NUCKS1, S100A6, SPSB3, INTS6, NOVA1, PLP2, B2M, KPNA2, ATP1A1, PAFAH1B1, ABL2, RPL10, TPM4, HLA-C, SLC43A2, DNAJC9, BCL2L1, TNFRSF1B, RPL38, RAD51AP1, RPS8, BASP1, H2AC25, TF, COX7A1, PLEKHO1, JPT1, HMOX1, COPZ2, SLC6A6, CRY1, FAM180A, SNCA, CLSPN, CCDC117, HCLS1, MAP1LC3B, SPI1, CDC42SE2, MYLIP, SRSF3, MIF, SMC2, PPP2R5C, COL10A1, TMED10, UBALD2, ETV6, S100A4, PTPRC, IGF2R, ENPP1, ZNF367, MTSS1, CAT, IL17RA, NPC2, SRGN, ANTXR2, RSL1D1, EDIL3, FOSL2, TMPO, PLA2G2A, ANGPTL4, NCBP3, RRM2B, ENO1, PNRC1, CXCL5, TMX4, RNF213, CCNB1, CRTAC1, MRPL32, IDI1, BCL2A1, RPL3, RPL32, PCNX1, CD93, CLIC3, SCD, RPL13A, SLC3A2, KRT10, S100B, MT-CO3, CTSK, RAN, TFPI2, HSPA1A, BARX1, IL13RA1, NUSAP1, ADAM17, COX4I1, AURKB, JUND, TIMP3, CLU, NDUFB8, SEL1L, MMP9, EMP3, SRPRA, COL1A2, CCNB2, CD53, PSD3, C1R, AKR1B1, TOMM7, BEX4, CYTH1, RASD1, SLC39A14, PLAUR, TOP1, VDAC1, ITIH5, HILPDA, IER5L, PGAM1, PDIA6, IRAK3, TAF7, RSL24D1, IGFBP1, TFDP1, CDC20, PMAIP1, SPCS3, BAG3, TFAM, RPL7, WWP2, PNKD, SHCBP1, FGFBP2, PTGS2, WDR76, RPS15A, HSPB1, ATP2B1, MZT1, ATP6V1A, CYTL1, ACSL4, GADD45A, UQCC5, LGALS1, HLA-DPA1, LGALS3, SON, MT-ATP6, CCL2, KMT2C, ATAD2, IGFBP5, RASL11A, CENPW, BUB1B, GPATCH4, ERO1B, UBE2D3, RAB11FIP1, TENT5A, LOXL4, WLS, EPC1, PYCARD, SOD3, CDC50A, GADD45G, CCN2, KLF2, PRDX4, TMEM158, MBP, HLA-DRA, GNG2, SOCS2, CYTIP, KYNU, MACROH2A1, RFC3, MANF, RAB8B, GADD45GIP1, GLIPR1, CA2, CDC6, GPCPD1, SEC61B, CLEC3A, ANXA1, NXF1, HBB, WNK1, MT1E, ZC3H4, RPS13, TSPAN2, UBE2D1, RTF1, SKA2, SESN2, LAPTM5, MAP1B, MAFF, FBXO2, NMB, KLF10, HAPLN1, SERPING1, BTG1, CITED4, MDM2, FANCI, ZWINT, MKNK2, PDIA3, CTBS, FXR1, SERPINB2, LIF, RPS9, GNAS, STK38L, MARCKS, SMOX, SRM, UGGT2, FAR1, EEF1B2, EIF3H, CDCA3, MLF1, BCAS2, CCDC59, CMTM6, ATP5IF1, POSTN, PMEPA1, SLC20A1, HMGN3, LRP12, SDC2, DNAJC3, CENPM, IFI27, ATP1B1, EPB41L2, RPS15, BLTP1, HSD17B12, RHOBTB3, OTUD1, NUPR1, ARL4C, NDC80, CTHRC1, FAM117A, POLR1F, BRD1, PLAC9, SET, LACC1, FBXO7, PLIN2, NR4A1, ITGA4, FABP3, RFLNB, PAPSS2, SPP1, TOPBP1, CAMLG, PLCG2, RPS21, ANP32E, CYB5R3, CFLAR, MS4A7, CXCR4, LUM, SAP18, RPS3A, CXCL3, JUN, CXCL14, TNFAIP8, FEN1, PCNA, MMP2, CLCF1, ITGB5, CYRIB, RBBP4, H2AC11, RPL9, ATP2A2, CNBP, CDKN3, TRA2A, ARL4A, MRPL18, CD44, WIPF1, MKRN1, CHD1, NDUFAF4, RPS17, ITGB1, PRRC2C, EIF1B, SEC61G, S100A16, SCML1, RPL21, MSN, DNAJA1, RPS12, CENPN, HMGN2, UGDH, CHRDL2, SNAPC1, CALD1, PHACTR1, PFN1, HMGB3, SMARCA5, COL9A2, GGH, H3-3A, HPCAL1, TUT7, JMJD1C, TAB2, RPS23, NCAPG2, NME1, PTN, CAPG, CAV1, GADD45B, BRCA2, ANLN, CLTC, GYPC, TRAM1, HBP1, CCPG1, PGK1, PHIP, GPR183, COXFA4L2, H1-5, GMNN, INSIG1, JUNB, FKBP2, CALM1, POU2F2, MMP14, OGA, COMMD6, RPS27, C6orf62, THAP2, BAZ2B, PCM1, PNPLA8, RPL39, CFAP20, APP, MT1X, LCN2, IL2RG, GRPEL1, TGFB1, COA4, VIM, TIPARP, PLOD2, CRISPLD1, DEK, DMXL2, NCOA4, BEX3, PKMYT1, PRSS23, CPE, UBAC1, IFI27L2, SVIP, PIK3R3, ERRFI1, MANBA, MAN1A1, ELOC, TPX2, S100A10, SAP30, CEP55, SH3BGRL3, RPL35A, BMP6, PRG4, TSC22D3, ITGB8, CHI3L2, YBX3, SAC3D1, SLC38A2, PDCD4, HES1, HSP90AA1, PSMA7, VCF1, CHI3L1, CALM3, TK1, NFKBIA, DCAF12, CCL20, SERPINE2, RPL17, VCAM1, NOP10, PDGFA, H2AZ1, CKAP4, EDF1, NOP58, HLA-E, UAP1, ANGPTL2, NUCLEOLIN, CTNNB1, CCL3L1, MIMS2, UPP1, MGLL, CTSZ, PLEK, MGP, EIF3E, UBE2C, SERTAD1, MYL12A, COL15A1, SH2B3, SDF2L1, RPL5, GUK1, ATP5MC3, NOP53, ZFAND2A, LCP1, SPTBN1, RAPGEF1, ARL6IP1, DNMT1, FBXO5, C11orf96, IGFBP6, RPF2, TOP2A, STEAP1, RPS6, OGN, H1-4, ABTB1, CDK5RAP2, DUSP1, ULBP2, PCF11, RPL10A, TUBB2A, FOXM1, PAK1IP1, ABCA1, NQO1, RHOB, DIP2A, PFDN2, P4HB
